Paper: PMC5263238
Gene lists read by software from the paper's tables and supplementary files (Rummagene). Names were converted to human gene symbols, whatever the organism studied; row order is not kept.

Column: mmc6.xlsx-1Myelinating_OLG_age_predictors-Table_S6_Soreq_L_et_al_Major_shifts_in_glial_regional_identity_are_a_transcriptional_hallmark_of_human_brain_aging_Related_to_Figure_4
Caption: further used to find age-predictive cell-specific genes. The lists are under Tables S5 and **S6**  Table S6. Age-Associated Cell-Specific Genes, Related to Figure 4
Genes (11): ABHD5 ELOVL7 FAM168A GRHPR ITGB4 MBP QDPR SPART TMEFF1 WNK1 WSCD1

Column: mmc6.xlsx-2NewyFormed_OLGs_age_predictors-Newly_formed_Oligodendrocytes_OLGs_age_associated_genes_that_were_also_differntially_expressed_upon_aging_in_the_brain
Caption: further used to find age-predictive cell-specific genes. The lists are under Tables S5 and **S6**  Table S6. Age-Associated Cell-Specific Genes, Related to Figure 4
Genes (19): ADAMTS4 ADPGK AGPS BACE2 CCNG1 EIF4G2 ELOVL7 ETNK2 GPR17 GRAMD2B LSS MAN1C1 MGLL MPZL1 NEU4 POLR2A RCBTB1 SGPP1 SLC25A29

Column: mmc6.xlsx-3OLG_precursor_age_predictors-OLG_precursor_age_associated_genes_that_were_also_differntially_expressed_upon_aging_in_the_brain; mmc4.xlsx-OLGPrecursorMarkers-Top_biological_age_predictive_OLG_Precursors_Markers
Caption: further used to find age-predictive cell-specific genes. The lists are under Tables S5 and **S6**  Table S6. Age-Associated Cell-Specific Genes, Related to Figure 4
Genes (15): APH1B CCNA2 CP DDX24 ENC1 FAM107A NKAIN4 PDGFRA PKD2 PRCC PTPRE SGPP1 SSR1 TFDP1 WDR41

Column: mmc6.xlsx-4Astrocytes_age_predictors-Astrocytes_age_associated_genes_that_were_also_differntially_expressed_upon_aging_in_the_brain
Caption: further used to find age-predictive cell-specific genes. The lists are under Tables S5 and **S6**  Table S6. Age-Associated Cell-Specific Genes, Related to Figure 4
Genes (12): AGFG2 ASAP2 BCL2 DIO2 FUT8 GPC4 HSD11B1 HSPA5 IGSF1 NKAIN4 PLA2G7 SLC14A1

Column: mmc6.xlsx-5Endothelial_age_predictors-Endothelial_age_associated_genes_that_were_also_differntially_expressed_upon_aging_in_the_brain
Caption: further used to find age-predictive cell-specific genes. The lists are under Tables S5 and **S6**  Table S6. Age-Associated Cell-Specific Genes, Related to Figure 4
Genes (19): AIF1L ANGPT2 APOOL CASTOR1 CAV2 CRTAP DYSF EPAS1 MPZL1 NID1 NID2 PROM1 RPL38 SIRAL2 SLC43A3 SMAD4 STOM TBC1D1 WWC2

Column: mmc6.xlsx-6Neuronal_age_predictors-Neuronal_age_associated_genes_that_were_also_differntially_expressed_upon_aging_in_the_brain
Caption: further used to find age-predictive cell-specific genes. The lists are under Tables S5 and **S6**  Table S6. Age-Associated Cell-Specific Genes, Related to Figure 4
Genes (20): ANKRD13B AP2B1 ATP6V1G2 CRABP1 DCAF7 DDX24 DKK3 ELAVL3 GARNL3 GIGYF1 KCNT1 MARK1 MLXIP PRKX SESN1 SLC6A15 SOX4 UBAP2 USP36 ZBTB4

Column: mmc6.xlsx-Microglia_age_predictors-Microglia_age_associated_genes_that_were_also_differntially_expressed_upon_aging_in_the_brain; mmc4.xlsx-MicrogliaAgePredictive_markers-Row
Caption: further used to find age-predictive cell-specific genes. The lists are under Tables S5 and **S6**  Table S6. Age-Associated Cell-Specific Genes, Related to Figure 4
Genes (21): AUP1 CD14 CD74 CSF1R CSTB FKBP5 FLCN GPR34 ITGB3 JADE2 KLHL25 LRP5 NUDT16L1 NUMB OLFML3 PHYHD1 PTPN23 TGM2 TREM2 TXNIP ZFAND3

Column: mmc7.xlsx-Table_S7-Unnamed_1
Caption: listed, as well as the human RNA-seq analysis of 24 CNS human cell types (**Table S7**)  Table S7. Aging-Altered Genes that Were Also Found as Methylated upon Aging (Based on Comparison to Other Datasets), Related to Figures 4 and S7
Genes (10): CD163 CP DLGAP1 MBP MPZL2 SGPP1 TREM2 TXNIP VSIG4 VWF

Column: mmc7.xlsx-EpigeneticShared-Gene_Symbol
Genes (314): A4GNT AADAC ACAD8 ADD1 ADGRA1 ADGRL2 ADORA2B AJAP1 AKAIN1 ALAS1 AOC3 APOBEC1 ARB2A ARFGEF3 ARHGEF33 ARHGEF35 ARL2BP ARLN ARSH ASPH ASTN2 ASXL1 ATF2 ATP4B ATP5MC3 ATXN3 BBIP1 BEX1 BEX2 BHMT2 BMP3 BPIFA1 BPIFA2 BPIFB1 BPIFB3 BPIFB4 BTBD9 C19orf33 C1RL C1orf122 C1orf174 C2 C4B CACYBP CATSPERG CBFA2T2 CCDC160 CCDC171 CCDC38 CCL22 CCT6A CD163 CD164L2 CD34 CD5 CD6 CD8A CDC25A CDCA3 CDIPT CDK2 CDYL CEP70 CFAP97D1 CKMT2 CLEC4C CMYA5 COASY COPB2 COQ10A COQ9 CSRNP3 CUL4A CX3CL1 CYB561D2 CYP2E1 CYTH1 DARS2 DBR1 DDAH2 DENND2D DHX8 DIO3 DKK1 DLGAP1 DNAH17 DNAJB4 DNMT3B DRAM2 EFCAB8 EGFL8 EGFR EIF2AK3 EIF4E1B ELL2 ELOA2 EMID1 EPB41L3 F10 FAF2 FAM53A FARS2 FASLG FCMR FGF5 FGFR4 FHL1 G6PC1 GABPA GDPD5 GLO1 GLRX GLYCTK GON7 GPAM GPRIN1 GRM2 GYG2 HAUS3 HDGFL3 HEBP2 HEMK1 HERPUD1 HES3 HIVEP2 HLA-DQA2 HLA-DRA HSPA1B IFI44L IKZF4 ING4 INPP5B INTS4 IQCF2 JAM2 JAM3 JMY KCNA10 KCND3 KCNK16 KCNK17 KCNK6 KIAA0825 KIF6 KLHL35 KLHL6 KRCC1 LAMP1 LAMP3 LETM1 LGMN LOXHD1 LPCAT3 LRRC10B LTA4H LUC7L2 LY86 MAL2 MANF MAP4 MAPKAPK3 MAPRE1 MAZ MCF2L MECR MED30 MEGF6 MLF2 MOCS1 MORF4L2 MRPS17 MS4A10 MS4A13 MS4A15 MS4A3 MS4A5 MT1H MT1M MT3 MTG1 MYL12A MYL6 NAGS NBR1 NDST3 NDUFB1 NDUFB2 NEFH NF2 NMBR NME6 NR2F1 NSD1 NUP93 NXF3 OGFOD1 OLA1 OR11H6 OR2AP1 OR4L1 OR4M1 OR4Q3 OR6C2 OR6C74 OR9K2 OSBP2 OVGP1 PA2G4 PAK1 PAK2 PDE7B PIGR PIK3CB PLP1 PMP22 POLN POU5F2 PPM1M PPY PRAP1 PRDX6 PROZ PRR23B PRR7 PTAFR PTGFR PXDC1 RAMP2 RASGRF2 RASGRP4 RBP2 RBP5 RFESD RFPL2 RGPD2 RMDN2 RNF103-CHMP3 RNF207 RNF5 RPS26 RTL1 RTL8B SAGE1 SCN2A SDHAF2 SEC14L2 SERINC5 SGF29 SKOR2 SLBP SLC30A8 SLC34A1 SLC75A1 SLC9A6 SLF1 SMAD2 SMIM10 SMPDL3B SP3 SPATA9 SRSF2 SUCNR1 SUMF2 SUN5 SUOX TAF12 TBXAS1 TCAF1 TCEAL8 TCN2 TEX13A THAP3 TIMP2 TKFC TMEM129 TMEM132A TMEM178A TMEM178B TMEM255B TMSB15B TNFAIP3 TNIP2 TNN TOX TRPV6 TSC22D2 TUFM TYRP1 USP36 VENTX WASF2 WHR1 WNK4 WNT11 WWTR1 XG ZBTB7C ZC3H10 ZCCHC24 ZNF100 ZNF208 ZNF346 ZNF384 ZNF43 ZNF540 ZNF676 ZNF708 ZNF713 ZNF737 ZNF875 ZNF91 ZNF99 ZP1 ZSWIM7

Column: mmc4.xlsx-AstrocytesAgePredictive_markers-Row
Caption: this, we calculated genome-wide expression scores to identify genes specific for each cell type (**Table S3**)  Table S3. Cell-Type Marker Genes Altered in the Aging Brain, Related to Figure 4
Genes (19): A2M BFAR BHLHE40 CTNND2 DIO2 ENTPD2 FOS FUT8 GLB1L GPC4 HSD11B1 HSPA5 IGSF1 MGST1 NKAIN4 PLA2G7 SFRP1 SLC14A1 SUPT6H

Column: mmc4.xlsx-EndothelialAgePredictiveMarkers-Top_biological_age_predictive_Endothelial_cell_marker_genes
Caption: this, we calculated genome-wide expression scores to identify genes specific for each cell type (**Table S3**)  Table S3. Cell-Type Marker Genes Altered in the Aging Brain, Related to Figure 4
Genes (20): AIF1L ANGPT2 APOOL CASTOR1 CAV2 CRTAP DYSF EPAS1 MCAM MPZL1 NID1 NID2 NOTCH4 PROM1 SIRAL2 SMAD4 STOM TBC1D1 TRAPPC6A WWC2

Column: mmc4.xlsx-MyelinatingOLGsMarkers-Top_biological_age_predictive_Myelinating_OLG_markers
Caption: this, we calculated genome-wide expression scores to identify genes specific for each cell type (**Table S3**)  Table S3. Cell-Type Marker Genes Altered in the Aging Brain, Related to Figure 4
Genes (8): GPD1 ITGB4 MBP PPP2R2C QDPR TMEFF1 WNK1 WSCD1

Column: mmc4.xlsx-NewlyFormedOLGMarkers-Top_biological_age_predictiveNewly_Formed_OLG_Markers
Caption: this, we calculated genome-wide expression scores to identify genes specific for each cell type (**Table S3**)  Table S3. Cell-Type Marker Genes Altered in the Aging Brain, Related to Figure 4
Genes (24): ADAMTS4 ADPGK AGPS ARHGEF28 ARL5A BACE2 CCDC47 CCNG1 EIF4G2 ELOVL7 ETNK2 GPR17 GRAMD2B LSS MAN1C1 MPZL1 NEU4 POLR2A PTPRE RCBTB1 SGPP1 SLC25A29 SLC9D1 SPART

Column: mmc4.xlsx-NeuronalMarkers-Top_biological_age_predictive_Neuronal_Markers
Caption: this, we calculated genome-wide expression scores to identify genes specific for each cell type (**Table S3**)  Table S3. Cell-Type Marker Genes Altered in the Aging Brain, Related to Figure 4
Genes (5): CRABP1 DCAF7 DKK3 PRKX UBAP2

Column: mmc4.xlsx-Top100AgingShared_AC_Markers_FC-Unnamed_30
Caption: this, we calculated genome-wide expression scores to identify genes specific for each cell type (**Table S3**)  Table S3. Cell-Type Marker Genes Altered in the Aging Brain, Related to Figure 4
Genes (100): A2M ABCB9 ACSBG1 ADHFE1 AIFM3 ALDH1L1 AMOT APPL2 AQP4 ATP13A4 BMPR1B CBS CCDC80 CCND2 CD44 CHRDL1 CLDN10 COX10 CYBRD1 DAAM2 DBX2 DIO2 DTNA EGFR ELOVL2 ELOVL5 EMP2 ENTPD2 EPHX2 F3 FABP7 FGFBP3 FGFR3 FJX1 FXYD1 FZD2 GABRB1 GFAP GJA1 GLB1L GLI2 GLI3 GLUD1 GPAM GPC4 GRIN2C GRM3 HACD2 HDHD5 HES5 HGF HSD11B1 HTRA1 IGFBP2 KCNE5 LCAT LGR6 LONRF3 LRIG1 LTBP1 MAPK4 MEGF10 MFGE8 MLC1 MTMR11 NCAN NGEF NMB NOTCH3 PDK4 PHKG1 PLCD4 PLPP3 PPP1R3C PPP1R3G PYGB RFX4 RGS20 SFXN5 SLC13A3 SLC14A1 SLC15A2 SLC1A2 SLC1A3 SLC25A18 SLC30A10 SLC39A12 SLC4A4 SLC6A11 SLC7A10 SLC7A11 SLC7A2 SORCS2 SOX9 TLCD1 TRPS1 TST TTPA TULP3 ZNRF3

Column: mmc4.xlsx-Top100AgingShared_OLG_Markers-Unnamed_30
Caption: this, we calculated genome-wide expression scores to identify genes specific for each cell type (**Table S3**)  Table S3. Cell-Type Marker Genes Altered in the Aging Brain, Related to Figure 4
Genes (99): AACS ABCA2 ABHD4 ADI1 ADIPOR2 ANLN APBB1 APOD ARPC1A ARSG BIRC2 BPGM CARHSP1 CDC42EP1 CDK5 CLDN11 COG4 CORO7 DACT3 DEGS1 DHCR24 DIP2A EBP EFNB3 ENDOD1 EPHB1 FAH FDPS FNTB GAL3ST1 GAS7 GNA12 GPD1 GSN GSS GSTP1 H2AJ HAPLN2 HINT3 HMOX2 HS3ST1 ICMT IGSF8 ITGB4 ITPK1 KCNA1 KIF5A LGI3 LZTS2 MAL MAP6D1 MAPK3 MAPK8IP1 MBP MOBP MVK NDRG1 NINJ2 NUDT16 PACS2 PAK1 PDK3 PHACTR1 PKP4 PLEKHH1 PLPP2 PMVK POMGNT1 PPP1R14A PRIMA1 PRKCZ RALGDS RAPGEF4 RFFL RFTN1 RHOU RTKN SBF1 SCCPDH SLC25A1 SLC39A3 SLC45A3 SPART SPOP SRD5A1 SSNA1 TBC1D10B TBC1D9B TCTA TMBIM1 TMCC2 TMEM117 TMEM141 TMOD1 TRAK2 TRIM13 TSPAN17 USP30 YPEL2

Column: mmc4.xlsx-Top100AgingShareNeuronalMarkers-Unnamed_30
Caption: this, we calculated genome-wide expression scores to identify genes specific for each cell type (**Table S3**)  Table S3. Cell-Type Marker Genes Altered in the Aging Brain, Related to Figure 4
Genes (100): ACHE ACTL6B ATP1A3 BCL11A CACNA1A CACNA1B CALB2 CCK CELSR3 CHGB CHRNB2 CLSTN2 CNR1 CPLX2 CPNE4 CPNE7 CRABP1 CRMP1 DLX1 DNM1 DUSP14 ECEL1 EFNA3 ELAVL2 ERC2 GABRG2 GAD1 GAP43 GLRA2 GNG2 GPRIN1 GREM2 GRIA1 GRM2 HSPA12A INA IQSEC3 ISLR2 JPH4 KCNC2 KCNIP2 KCNIP4 KCNT1 KCTD8 L1CAM MAL2 MLLT11 MPPED1 MYT1L NDRG4 NELL1 NOS1 NPTXR NPY NRN1 NRXN3 NXPH3 PARP6 PEG3 PGM2L1 PNOC PRKAR1B PRMT8 RELN RGMB RIMS3 SCG2 SERPINI1 SLC10A4 SLC12A5 SLC17A6 SLC25A22 SLC2A13 SLC32A1 SLC6A17 SNAP25 SNCB SPOCK1 SPRYD3 SST STMN2 STXBP1 SV2B SYN2 SYNGR3 SYNPR SYP SYT1 SYT4 SYT5 SYT7 TBR1 THSD7B THY1 TUBB3 UCHL1 UNC13A VGF YWHAG ZCCHC12

Column: mmc4.xlsx-Top100MGAging_SharedMarkers-Unnamed_30
Caption: this, we calculated genome-wide expression scores to identify genes specific for each cell type (**Table S3**)  Table S3. Cell-Type Marker Genes Altered in the Aging Brain, Related to Figure 4
Genes (100): ABCC3 ABI3 ADORA3 ADRB2 AIF1 ALOX5AP ANG BLNK BTK C1QA C1QB C1QC C3AR1 C5AR1 CCDC88B CCR1 CD14 CD300A CD33 CD37 CD68 CD74 CD83 CD86 CEBPB CMTM7 CRYBA4 CRYBB1 CSF1 CSF1R CSF3R CST3 CTSD CTSS CXCL16 EBI3 EFHD2 EGR2 EMP3 FAM110A FCER1G FCGR2B GDF15 GPSM3 HCLS1 HPS4 HVCN1 IER5 IFI30 IKZF1 IL10RA IL17RA INPP5D ITGAM ITGB2 JADE2 LAIR1 LAPTM5 LIMD2 LPCAT2 LTC4S LYVE1 MAFB MAN2B1 MLXIPL MYO1F NCF4 NCKAP1L NFKBIE NPL OTULIN P2RX1 PHYHD1 PIK3AP1 PIK3CD PTAFR PTPN6 PYCARD RCAN1 RPS6KA1 RRAD RTN4RL1 RUNX1 SELPLG SLAMF8 SLC11A1 SLC37A2 SLCO4A1 SRXN1 TBXAS1 TCIRG1 TGFBI TLR2 TMEM119 TREM2 TYROBP UNC93B1 VAV1 WAS WDFY4
